Paper: PMC9177111
Gene lists read by software from the paper's tables and supplementary files (Rummagene). Names were converted to human gene symbols, whatever the organism studied; row order is not kept.

Column: oyab075.nxml--1q21_3
Caption: cutoff of .05. None of these were associated with mTOR signaling or microtubule function (**Table 8**)  Differentially expressed genes between responders (N = 3) and nonresponders (N = 4) (including only those with successful RNA sequencing). Negative log2 foldchange values indicate decreased expression in responders compared with nonresponders, while positive log2 foldchange values indicate increased expression. All patients for this analysis were from Cohort 2HS6ST2BHMTLRFN2C8orf31MTCP1STEAP4IQCJKRTAP5-1FUT9
Genes (8): FLG HRNR RPTN S100A10 S100A11 TCHH TCHHL1 THEM4

Column: oyab075.nxml--17q21_2
Genes (16): KRTAP4-1 KRTAP4-11 KRTAP4-12 KRTAP4-2 KRTAP4-3 KRTAP4-4 KRTAP4-5 KRTAP4-6 KRTAP4-8 KRTAP4-9 KRTAP9-1 KRTAP9-2 KRTAP9-3 KRTAP9-4 KRTAP9-8 KRTAP9-9

Column: oyab075.nxml--Gene_ID; oyab075.nxml--Approved_Symbol
Genes (8): BHMT FUT9 HS6ST2 IQCJ KRTAP5-1 LRFN2 MTCP1 STEAP4
